Paper: PMC10562694
Gene lists read by software from the paper's tables and supplementary files (Rummagene). Names were converted to human gene symbols, whatever the organism studied; row order is not kept.

Column: fpsyt-14-1279962.nxml--Gene
Caption: of the overlapped genes and SNPs between CAD and smoking-related phenotypes, please refer to **Table 3**  The overlapped genes and SNPs between CAD and smoking-related phenotypesABI2ADAMTS7ALDH2APOBAPOC1APOC1P1APOEATXN2BRAPC19orf38CARFCARM1CDKN2B-AS1CELSR2CHRNB4CNNM2COL4A1COL4A2CYP20A1DMRTA1DNM2EDNRAFAM117BFESGGCXHECTD4ICA1LIL6RKCNE2KCNK5LDLRLINC00310LINC00841LOC646938MAP3K4MAPKAPK5-AS1MC4RMIA3MIR4422MORF4L1MRASMTAPNAA25NBEAL1NOS3PHACTR1PLGPMAIP1RAPH1SAYSD1SH2B3SH2D6SMARCA4SPECC1L-ADORA2ASVILTAF1A-AS1TMED1TRAFD1TTC29VAMP8WDR12YIPF2ZC3HC1
Genes (54): ABI2, ADAMTS7, ALDH2, APOB, APOC1, APOE, ATXN2, BRAP, C19orf38, CARF, CARM1, CELSR2, CHRNB4, CNNM2, COL4A1, COL4A2, CYP20A1, DMRTA1, DNM2, EDNRA, FAM117B, FES, GGCX, HECTD4, ICA1L, IL6R, KCNE2, KCNK5, LDLR, MAP3K4, MC4R, MIA3, MORF4L1, MRAS, MTAP, NAA25, NBEAL1, NOS3, PHACTR1, PLG, PMAIP1, RAPH1, SAYSD1, SH2B3, SH2D6, SMARCA4, SVIL, TMED1, TRAFD1, TTC29, VAMP8, WDR12, YIPF2, ZC3HC1
